Paper: PMC8456047
Source: Rummagene, which extracts columns of genes from supplementary tables. Genes are given as human symbols even where the study used another organism, and not in the table's order.

Column: mmc1.docx-0-Target
Caption: Multimedia component 1
Genes (6): LTBP3, TGFB1, LTBP1, TGFB2, LTBP2, LTBP4

Column: mmc1.docx-2-Gene
Caption: Multimedia component 1
Genes (12): LTBP2, HPRT1, SMAD4, UCP1, NDUFB8, LTBP3, PRDM16, SLC2A4, CPT1B, LTBP4, PPARG, LTBP1
